Paper: PMC11753766
Source: Rummagene, which extracts columns of genes from supplementary tables. Genes are given as human symbols even where the study used another organism, and not in the table's order.

Column: Supplementary_Data2_20.pdf-4-Gene
Genes (8): RPL36, RPL32, RPL29, RPL13A, RPL35A, MRPL16, RPL26L1, RPL34

Column: Supplementary_Data2_20.pdf-5-Gene
Genes (19): OR6F1, FOXC1, PGK1, SLBP, MRPL16, LCN1, TRA2B, HNRNPM, FOXF2, PIMREG, SNX20, SRSF8, H1-4, HNRNPC, S100A9, KPLCE, PKM, SUB1, CTSV
